Paper: PMC7523180
Gene lists read by software from the paper's tables and supplementary files (Rummagene). Names were converted to human gene symbols, whatever the organism studied; row order is not kept.

Column: fcell-08-588152.nxml--Protein
Caption: this section will mainly focus on the specifics of CDH2 regulation in migrating neurons (**Table 1**)  Regulators of CDH2 levels in migrating neuronsAfadinARF6Caveolin 1CDK5DBNLERK 1/2FIP3FMRPHTTMYO10Nectin 1/3RAB5RAB11RAB18RAB23RAP1REELIN
Genes (10): RAB23, DBNL, FMR1, ARF6, MYO10, RAB5A, HTT, IKBKG, CDK5, RAB18
